Paper: PMC12405490
Source: Rummagene, which extracts columns of genes from supplementary tables. Genes are given as human symbols even where the study used another organism, and not in the table's order.

Column: 41467_2025_63687_MOESM5_ESM.xlsx-CUT_TAG_selected-Unnamed_6
Genes (1574): A4GALT AAAS ABCA4 ABCB9 ABCC1 ABCC6 ABCD3 ABHD5 ABI3BP ABLIM1 ABLIM2 ABLIM3 ABTB2 ABTB3 ACACB ACAP2 ACIN1 ACKR3 ACOXL ACSBG1 ACSL3 ACSS1 ACTL8 ACTN1 ACTN2 ACTRT3 ADA ADAM17 ADAMTS10 ADAMTS12 ADAMTS15 ADAMTS16 ADAMTS18 ADAMTS7 ADAMTSL3 ADAMTSL4 ADCK1 ADD2 ADGRE3 ADGRF1 ADGRG1 ADGRL1 ADGRL2 ADGRV1 ADO ADORA1 ADRB2 ADTRP AFAP1 AFF3 AFG3L2 AGAP1 AGPS AHCYL1 AHNAK AHRR AHSA1 AKAP13 ALCAM ALDH16A1 ALDH1A2 ALDH3A2 ALDH6A1 ALG10 ALG10B ALG14 ALG9 ALOX12 ALOX5AP AMBRA1 AMFR AMOTL1 ANHX ANKDD1B ANKFN1 ANKRA2 ANKRD11 ANKRD28 ANKRD33B ANKRD36 ANKRD36B ANKRD36C ANKRD55 ANKRD9 ANO1 ANO7 ANP32D ANXA6 AP1M1 AP1S3 AP3B1 AP3D1 AP5B1 APMAP APOBEC3A APOBEC3H APOF ARAP2 ARFGEF2 ARHGAP21 ARHGAP22 ARHGAP23 ARHGAP27 ARHGAP29 ARHGAP35 ARHGAP42 ARHGAP8 ARHGEF10L ARHGEF18 ARHGEF28 ARHGEF3 ARHGEF7 ARID3B ARID4B ARK2C ARL4D ARRDC2 ASAP2 ASB18 ASB8 ASCC1 ASIP ASRGL1 ASXL1 ASXL2 ATF2 ATF3 ATG4C ATG7 ATL2 ATM ATOH8 ATP13A3 ATP13A4 ATP2B1 ATP6V1E2 ATP8B1 ATPAF1 ATXN2L AVPR1A B3GALNT2 B3GNT8 BABAM2 BAIAP3 BASP1 BATF BAZ2B BBC3 BBX BCAR1 BCAR3 BCAS3 BCL2L14 BCL6 BCL9L BCO2 BEST4 BLCAP BMAL1 BNIP1 BPIFB4 BRD4 BRIP1 BRME1 BSDC1 BTD BTF3L4 BTG4 BTRC C11orf65 C11orf96 C12orf56 C16orf95 C19orf38 C1S C1orf105 C1orf146 C3orf22 C5AR1 C6orf89 CA6 CABP1 CACNA1A CACNA1I CACNG6 CAD CALM2 CAMK1G CAMK2G CAMKMT CAND2 CAPN1 CAPN12 CAPRIN1 CAPS CAPZB CARM1 CARS2 CASP8 CASQ2 CATSPERT CBL CBLN4 CBS CC2D1A CCDC12 CCDC124 CCDC144A CCDC18 CCDC195 CCDC200 CCDC24 CCDC30 CCDC39 CCDC61 CCDC81 CCDC83 CCDC88A CCKBR CCL28 CCNA1 CCND1 CCNH CCR7 CD160 CD177 CD27 CD2BP2 CD34 CD3E CD40 CD44 CD53 CD59 CD82 CD9 CD96 CDC25B CDC27 CDC34 CDC42BPA CDC42BPB CDC42EP2 CDCA7 CDH1 CDH23 CDH3 CDH5 CDK12 CDK5RAP3 CDKAL1 CDRT15L2 CDSN CEACAM1 CEACAM18 CEACAM6 CEACAM8 CELA3B CELSR1 CELSR2 CENPF CEP128 CEP68 CERS4 CERS5 CFAP119 CFAP221 CFAP300 CFAP54 CFAP92 CFDP1 CGB7 CGB8 CGN CHD1L CHD4 CHD9 CHMP4B CHRNA9 CIC CIMIP2C CIMIP6 CKB CKLF CLASP2 CLDN14 CLEC16A CLEC17A CLEC20A CLEC4C CLPSL1 CLPTM1L CLRN1 CLYBL CMIP CMSS1 CNIH3 CNN1 CNOT12 CNR2 COA8 COG7 COL13A1 COL24A1 COL4A2 COL8A1 COLGALT1 COMMD4 COMP COPS3 COQ8A CORO7 COX20 COX7A2L CPAMD8 CPLX2 CPM CPOX CPSF3 CR1 CRIPT CRTC1 CRYAA CSE1L CSF2RB CSF3R CSMD2 CSNK1E CSNK1G1 CST5 CSTPP1 CTIF CTSF CUEDC1 CUL3 CWC22 CWF19L2 CWH43 CX3CL1 CYB5B CYLD CYP2A13 CYP2B6 CYP4F11 CYP4F22 CYP4X1 CYP4Z1 CYP8B1 CYS1 DAG1 DAPP1 DARS2 DCAF15 DCAF5 DCC DCD DCP1A DCUN1D1 DDB2 DDR1 DDX6 DEF6 DENND2C DEPDC1B DERA DGKG DHRS7B DHX15 DHX34 DHX57 DHX8 DIABLO DIAPH1 DIP2B DIRAS3 DLAT DLEC1 DLG1 DLG2 DLGAP1 DMC1 DMKN DNAAF1 DNAH5 DNAI3 DNAJB12 DNAJB4 DNAJC10 DNAJC6 DNASE1L3 DNMT3A DOCK1 DOCK10 DOCK2 DOCK6 DOP1B DPF2 DPT DPYSL5 DRC11 DRD1 DRG2 DRICH1 DROSHA DSCAML1 DSN1 DUSP18 DVL3 DYNC1H1 DYRK1A DYSF EBF1 ECD ECE2 ECEL1 ECRG4 ECSIT EDC3 EDEM3 EDN1 EDN2 EED EEF1AKMT1 EEF2K EEFSEC EFCAB12 EFCAB8 EFTUD2 EGFL8 EGR1 EHBP1 EHF EHHADH EIF2AK2 EIF3C EIF3L EIF4A2 EIF4G3 EIF5A2 ELF3 ELFN2 ELK3 ELL ELMO2 ELSPBP1 EML2 EML4 EML6 EMP1 EMSY EN1 ENAH ENC1 EP300 EPAS1 EPB41L5 EPC1 EPHA2 EPHX3 EPN2 EPS15L1 ERBB2 ERC1 ERGIC1 ERH ERI3 ESPL1 ESPNL ETS1 ETV4 ETV6 ETV7 EVI5L EWSR1 EXO1 EXOC3L2 EXOC6B EXPH5 EYA2 F11R F3 FA2H FADS1 FADS2 FAHD2B FAM124B FAM13B FAM161A FAM168A FAM178B FAM193B FAM227A FAM234B FAM32A FAM76B FARSB FBXO21 FBXO28 FBXO31 FBXO38 FBXO39 FBXW8 FCGBP FCHSD2 FECH FER FER1L5 FERMT1 FEZ1 FGD2 FGF1 FGF14 FGF19 FGF2 FGF4 FGF6 FGFBP1 FGFR2 FGGY FKRP FLAD1 FLNB FLRT1 FLVCR2 FLYWCH1 FLYWCH2 FMN2 FNBP1L FNDC3B FNDC5 FNIP1 FNTB FOS FOSB FRG2B FRMD4A FRMD6 FRYL FSTL4 FUT8 GAB1 GADD45B GAL3ST2 GALM GALNT13 GALNT15 GALNT2 GALNT9 GALR3 GAS6 GATAD2B GBP2 GBP5 GCFC2 GCLC GCM1 GCNT3 GCNT4 GDAP2 GDF7 GDPD4 GDPD5 GEMIN7 GGT1 GHSR GIP GIPR GLIS2 GLMN GLO1 GMFG GNAL GNAO1 GNGT2 GOLGA4 GOLPH3L GORASP2 GPAM GPATCH2L GPATCH8 GPHN GPR155 GPR160 GPR183 GPR37L1 GPRC5D GRAP GRAP2 GRAPL GRIA4 GRID1 GRIK3 GRIK4 GRM4 GRTP1 GSDMA GSE1 GSTA1 GSTM3 GSTP1 GSX1 GTPBP1 GTPBP3 GUCA1B GYS1 HAAO HADHA HADHB HAPSTR1 HAS3 HCAR3 HDGFL2 HEBP1 HECTD3 HES1 HHLA2 HIF3A HIKESHI HIPK1 HIVEP3 HJURP HLTF HMBS HMGA1 HMGB1 HMGCS1 HNRNPLL HNRNPM HNRNPR HOOK2 HORMAD2 HOXB1 HOXC5 HPCAL1 HRH1 HRK HS1BP3 HSD17B12 HSD17B14 HSPG2 HYDIN HYKK ICE1 IER3IP1 IER5 IFIT1 IFT122 IFT27 IFT43 IFT54 IFT57 IFT81 IGF2BP1 IGF2BP2 IGFL1 IGFL2 IGFL3 IGFL4 IGFN1 IGSF8 IKZF3 IL16 IL17F IL1R1 IL21 IL2RB IL32 IL6R IMPA2 IMPG2 INPP4A INPP5B INTS4 IPMK IPO5 IQCH IQGAP1 IQSEC1 IRS2 ISM2 ITGA6 ITGB3 ITGB5 ITGB7 ITPK1 ITPR2 ITPRIPL2 ITSN2 IZUMO1R JAK1 JAM3 JAML JCAD JDP2 JOSD1 JUN KANK2 KANSL1 KAT6B KATNIP KCNA10 KCNA2 KCNA3 KCND3 KCNH1 KCNJ2 KCNK12 KCNK3 KCNK5 KCNMA1 KCNRG KCTD17 KDM2A KDM2B KDM4A KDM8 KEAP1 KHDC4 KHDRBS1 KHSRP KIAA0513 KIF13A KIF22 KIF2B KIF7 KIFC3 KLC1 KLC3 KLC4 KLF17 KLHL26 KLHL3 KLHL36 KLHL5 KLRF1 KMT2A KMT5B KPNA6 KRT1 KRT32 KRT34 KRT71 KRT79 KSR1 KTI12 KTN1 LAIR2 LAMA5 LAMB2 LAMC1 LCK LCLAT1 LCOR LDAH LDHA LDHC LDLRAD3 LEFTY1 LEFTY2 LGALS2 LGALS7B LGR6 LIG1 LILRA4 LILRB1 LILRB4 LIMK2 LIPH LMAN1L LMNA LNP1 LNPK LOXHD1 LPIN1 LRCH3 LRFN1 LRIF1 LRMDA LRP6 LRRC37A2 LRRC8E LRRFIP1 LRTM1 LSM4 LTA4H LTBP1 LTBP2 LTBR LTO1 LUZP1 MAB21L3 MACROH2A1 MAGI3 MAMSTR MAN1A2 MAN2B1 MAP2K3 MAP3K13 MAP3K14 MAP3K20 MAP4K4 MAP4K5 MAPK8 MAPRE3 MAPT MARCHF10 MARCHF2 MARK3 MARK4 MAST1 MAST2 MAT1A MATN3 MBP MC3R MC4R MCCC1 MCL1 MCOLN1 MCTP1 MDGA1 ME3 MED16 MED26 MEF2A MEF2B MEIOC MEIS3 MEN1 METAP2 METTL16 METTL2A MFAP3L MGAT3 MICAL2 MICALL1 MICU1 MILR1 MIMS2 MINK1 MKI67 MKNK1 MLH3 MLLT10 MOK MORN3 MOSMO MRC2 MRE11 MROH2B MRPL21 MRPL48 MRPL55 MRPL9 MRPS10 MRPS18A MRPS23 MRTFA MRTFB MSH2 MSI2 MSL3B MSLN MTA1 MTA2 MTA3 MTCH1 MTCH2 MTCL1 MTCL2 MTG2 MTHFD2 MTMR12 MTMR2 MTMR3 MTREX MUC16 MVB12A MVP MXD4 MYEOV MYH14 MYO10 MYO1A MYO1F NAA40 NADSYN1 NAGA NANOS2 NAV2 NBPF6 NCF4 NCMAP NCOA3 NCOA5 NDE1 NDFIP1 NDRG3 NDUFA10 NEK3 NEK9 NFAT5 NFILZ NFIX NFKBIZ NHLH2 NID1 NINJ2 NKAIN1 NLRP2 NLRP4 NLRP8 NLRP9 NMNAT2 NMUR1 NNMT NOG NOL10 NOL4L NOMO1 NOP53 NOPCHAP1 NOTCH2 NOTCH3 NOXRED1 NPAT NPIPB12 NPR3 NPS NR2F6 NRG3 NRG4 NRP1 NRXN2 NRXN3 NT5C1A NT5DC4 NT5M NUFIP1 NUP62 NUTM2B NWD1 NXN NXPH2 NYAP2 OAF OLFM2 OLFM3 ONECUT2 OPA1 OPTC OR10A6 OR10H3 OR10H4 OR2AT4 OR4D10 OR4E1 OR5AN1 OR5B17 OR5H6 OR7D2 OSBP2 OSBPL11 OSBPL6 OSBPL7 OSBPL8 OSMR OXSR1 P2RY1 P4HA1 PAAF1 PADI1 PADI2 PAK1 PAK2 PAK4 PANX3 PAQR8 PARG PARN PATJ PBX1 PCBP2 PCDH1 PCNT PCNX3 PDE11A PDGFB PEMT PEPD PES1 PFKFB4 PGAP3 PGF PHGR1 PHLDB2 PHTF1 PICK1 PIGU PIK3C3 PIK3R2 PIM1 PIMREG PITPNB PKD1L2 PKDCC PKIG PKNOX2 PKP2 PLA2G4C PLA2G6 PLAAT2 PLB1 PLD1 PLEKHA4 PLEKHA6 PLEKHG4B PLEKHG6 PLEKHH2 PLEKHH3 PLGLB2 PLVAP PLXDC1 PNKP PNMA8B PNPLA1 PNPLA6 POGLUT3 POLA2 POLE4 POLR2E POU2AF2 PPARD PPARG PPARGC1B PPFIA1 PPIF PPM1E PPM1M PPP1R12A PPP1R12B PPP1R13B PPP1R13L PPP1R15B PPP1R18 PPP1R2 PPP1R2B PPP1R37 PPP1R3C PPP2R1B PPP2R5B PPP4C PPP6R3 PPRC1 PRAC1 PRAM1 PRCP PRDM10 PRDM4 PRELID2 PREX1 PRKCA PRKCE PRKCSH PRKD2 PRKG1 PRLHR PRMT2 PRNP PRODH2 PROS1 PRR23B PRSS36 PRSS56 PSD2 PSEN2 PSG3 PSG6 PSG7 PSG8 PSKH1 PSMB2 PSMD4 PSRC1 PTGER4 PTGES3 PTGFRN PTPN1 PTPN2 PTPN20 PTPN4 PTPRJ PTPRT PUM2 PVALB QRICH1 QSOX1 RAB27B RAB30 RAB38 RAB3C RAB6A RABEP2 RAC2 RAD1 RAD18 RAD51AP2 RAD51B RAI14 RALB RALBP1 RALGAPA1 RANBP17 RANBP3L RANBP9 RAP1GAP RAP1GAP2 RAPGEF4 RAPGEFL1 RASA3 RASAL2 RAVER2 RBFOX2 RBL1 RBM15 RBM34 RBM47 RBM4B RBM6 RBP5 RCE1 RCOR1 RDX REG4 RELB RELL1 RETREG1 RETREG2 REV1 RFPL4AL1 RFX1 RGPD8 RGS9 RHOB RHOQ RIMOC1 RMDN2 RNF141 RNF182 RNF212 RNF220 RNPEP ROCK1 ROPN1L RPAP2 RPH3A RPL11 RPL22L1 RPL3 RPL41 RPN2 RPS11 RPS14 RRAS RSF1 RTKN2 RTN1 RTN4 RUVBL2 RWDD3 RYK S100A2 S100A5 SACK1F SACK1G SAE1 SAMD15 SAP130 SARS1 SASS6 SAXO4 SAYSD1 SC5D SCG2 SCGB1D2 SCGB2A2 SCHIP1 SCN4B SCN8A SCNN1D SCRN2 SCUBE1 SDC1 SDK2 SEC14L5 SEC22B SEL1L2 SEMA3B SEMA4F SEMA5A SENP7 SEPHS2 SEPTIN1 SEPTIN10 SEPTIN3 SERF1A SERPINA11 SERPINB1 SERPINI2 SERTAD2 SESTD1 SFI1 SFN SFPQ SGPP2 SH3PXD2B SH3TC1 SH3TC2 SHANK2 SHISA5 SHISAL1 SIAH1 SIAH3 SIGLEC10 SIK3 SIMC1 SIN3A SIN3B SIPA1L1 SIRPD SKAP1 SKIC8 SLAIN2 SLC11A2 SLC12A5 SLC13A3 SLC16A1 SLC16A4 SLC1A2 SLC1A3 SLC1A4 SLC1A5 SLC22A11 SLC22A15 SLC25A19 SLC25A42 SLC25A45 SLC26A6 SLC35E4 SLC38A7 SLC38A8 SLC39A11 SLC39A9 SLC41A2 SLC43A1 SLC43A3 SLC4A7 SLC4A8 SLC4A9 SLC5A1 SLC5A5 SLC66A3 SLC6A2 SLC7A6 SLC7A9 SLC8A2 SLC8A3 SLC9A1 SLCO3A1 SLCO6A1 SLFN5 SLMAP SLN SLX1A SMARCA4 SMCO1 SMG6 SMIM17 SMIM23 SMIM38 SMOX SMTNL1 SMUG1 SMURF2 SNAI1 SNF8 SNRPE SNTA1 SNW1 SNX11 SOD3 SORBS1 SORCS3 SOS1 SOX13 SP1 SP3 SP7 SPAG17 SPATS1 SPDEF SPDL1 SPDYA SPHKAP SPMIP3 SPOCK2 SPP2 SPRR3 SPTBN2 SPTBN4 SPTLC2 SRBD1 SRGAP2B SRR SRSF3 SSBP4 SST SSTR2 SSUH2 SSX2IP ST3GAL5 ST6GAL1 ST6GALNAC2 STARD13 STAU1 STC2 STK10 STK11 STK25 STON2 STPG4 STRN4 STXBP4 SUCO SUDS3 SUGP1 SUGP2 SULT1A1 SULT1A2 SUN5 SV2A SYN3 SYNE2 SYNGR1 SYNJ1 SYS1 SYT12 SYT14 SYT15B SYT16 SYT4 SYT7 SYVN1 SZT2 TAF1B TAF8 TANC2 TANK TAPBPL TARS1 TAX1BP3 TBC1D1 TBC1D10A TBC1D22A TBC1D30 TBC1D3F TBC1D3H TBCA TBL1XR1 TCF20 TCF4 TCN2 TDRD9 TECPR2 TEF TENM2 TEX2 TEX29 TFAP2C TFCP2 TFCP2L1 TFEB TGFB1I1 THADA THAP12 THEM4 THEMIS2 TIMCC TK2 TLCD4 TLE3 TMC7 TMCC1 TMED2 TMEM106A TMEM123 TMEM132B TMEM158 TMEM17 TMEM177 TMEM18 TMEM212 TMEM219 TMEM273 TMEM39B TMEM86A TMEM87A TMEM87B TMIGD3 TMPRSS11B TMPRSS4 TNFRSF1A TNK2 TNNC2 TNRC6A TNRC6B TOM1L1 TOM1L2 TOMM20 TOMM22 TOP6BL TOX2 TP53BP2 TP63 TPCN2 TPRG1 TPRX1 TRAF3 TRIM33 TRIM45 TRIO TRIOBP TRIP13 TRIT1 TRMT61A TRMT61B TRMU TRPC6 TRPM4 TSEN2 TSGA10 TSLIG1 TSPAN14 TSSK6 TTC29 TTC39C TTC7A TTF2 TTLL5 TTYH2 TUBB TUBG1 TUBG2 TUFT1 TXLNA TXNDC11 TXNDC12 TXNRD1 TYRO3 U2AF1 UACA UBAC2 UBASH3B UBE2F UBE2G1 UBE2L6 UBE2T UBTD2 UGDH UGGT1 UGGT2 UGP2 UNC13A UNC5B USE1 USP25 USP30 USP54 UVRAG VAC14 VAMP1 VAMP4 VANGL1 VAPA VAPB VARS1 VAV1 VCAM1 VCL VEGFA VGLL4 VHLL VIPR1 VIT VPS37B VPS53 VRK3 VSTM5 VSX2 VTCN1 VWA3B WBP2NL WDHD1 WDR20 WDR26 WDR33 WDR43 WDR70 WEE1 WFDC3 WLS WNK1 WNT7A WNT9A XPNPEP3 XPO6 XRCC3 XRCC5 XXYLT1 YAP1 YDJC YEATS2 YTHDF2 ZBED2 ZBP1 ZBTB18 ZBTB20 ZBTB32 ZBTB35 ZCCHC8 ZDHHC13 ZDHHC3 ZFP69B ZFYVE21 ZG16 ZMIZ1 ZMYND12 ZMYND15 ZMYND8 ZNF101 ZNF14 ZNF155 ZNF19 ZNF226 ZNF233 ZNF317 ZNF331 ZNF334 ZNF335 ZNF33B ZNF362 ZNF382 ZNF385B ZNF407 ZNF439 ZNF461 ZNF469 ZNF541 ZNF565 ZNF566 ZNF579 ZNF627 ZNF648 ZNF649 ZNF653 ZNF684 ZNF747 ZNF787 ZNF83 ZNF93 ZNFX1 ZRANB3 ZSWIM5 ZZEF1

Column: 41467_2025_63687_MOESM7_ESM.xlsx-Sheet_1-Supplementary_Data_5_ATAC-seq_identifed_genes_exhibiting_differential_chromatin_accessibility_in_Cas9-NC_and_SMARCA4-KO_PC9_cells
Genes (859): AADACL4 ABCA4 ABHD5 ABTB2 ADAMTS15 ADAMTS6 ADCY5 ADCY8 ADD2 ADGRF1 ADGRL2 ADGRL4 ADGRV1 ADORA1 ADTRP AFAP1L1 AGAP1 AIG1 AK5 AK8 AKAP6 ALDH16A1 ALG14 ANAPC1 ANK3 ANKIB1 ANKRA2 ANKRD28 ANKRD36 ANKRD50 ANKS1A ANKS1B ANO1 ANO10 ANO4 ANTXR1 ANXA3 ANXA6 AOAH AP1S3 AP3B1 APLP2 AQP1 ARFGEF1 ARHGAP21 ARHGAP24 ARHGAP26 ARHGAP29 ARHGEF10L ARHGEF28 ARHGEF3 ARHGEF33 ARID1A ARMC2 ARMC3 ARMH3 ARRB1 ARV1 ASAP1 ASAP2 ASCC1 ASCC3 ASTN2 ATF3 ATG5 ATG7 ATL2 ATOH8 ATP13A4 ATP2A2 ATP2B4 ATP6V1B1 ATP6V1C2 ATP6V1E2 ATP6V1H ATP8A1 ATR ATRNL1 ATXN1 ATXN7L1 AVPR1A B3GLCT BABAM2 BANK1 BASP1 BAZ2B BBX BCAP29 BCKDHB BDP1 BMAL1 BMAL2 BMP5 BMP6 BMPER BRAF BRINP1 BTBD16 BTG4 BUD13 C13orf42 C1GALT1 C2CD5 C2orf42 C3orf22 CACHD1 CACNA1C CACNA2D4 CALM2 CAMK2B CAMKMT CAMTA1 CAPN8 CAPZA2 CAPZA3 CARS2 CARTPT CASQ2 CBY2 CC2D2A CC2D2B CCDC174 CCDC185 CCDC7 CCDC81 CCDC83 CCDC91 CCL28 CCNA1 CCNE2 CCR4 CD160 CD200 CD24 CD2AP CD44 CD74 CD82 CD9 CD96 CDC42BPA CDCA7 CDCP1 CDH12 CDH18 CDH23 CDHR3 CDK19 CDK8 CDKAL1 CDYL CENPF CENPK CEP350 CERCAM CFAP418 CFAP54 CHN2 CHST15 CHST2 CHUK CLDN1 CLEC20A CLEC2L CLINT1 CLRN1 CLSTN1 CLVS2 CMTM7 CNBD1 CNOT6L COA1 COA7 COBL COG2 COG5 COL17A1 COL21A1 COL24A1 COL4A3 COL5A1 COL8A1 COLEC10 COQ8A CORO1C COX7A2L CPA6 CPED1 CPNE4 CPNE5 CPSF3 CRACD CREB3L1 CREB5 CREG2 CRYGD CTNNA1 CTNND2 CWC22 CXCL13 CYP26B1 DAB2 DCLK3 DCSTAMP DDC DDR2 DENND1A DEPDC1B DERA DIAPH1 DIP2B DLD DLG1 DLG2 DLG5 DNAAF10 DNAH5 DNAI3 DNAJB12 DNAJB4 DNAJC10 DNAJC3 DNM3 DNMT3A DOCK1 DOCK10 DOCK2 DOCK4 DOP1A DRD1 DST DUSP16 DVL3 DYNC1I1 DYNC2H1 EBF1 EBF2 ECRG4 ECT2L EDEM3 EDN1 EED EEPD1 EFCAB9 EFHC1 EFR3A EGFR EGR1 EIF4G3 EIF5A2 ELL2 EML4 EML6 EMP1 ENC1 ENOX1 ENTPD1 EOMES EPAS1 EPB41L2 EPB41L4A EPB41L5 EPHX4 EPM2A EPS15 EPS8 ERC1 ERGIC1 ERI3 ERLIN2 ESRRG ETV1 ETV5 ETV6 EXO1 EXOC6B EYS FABP5 FAM117B FAM162B FAM170A FAM234B FAM50B FAM81B FANCD2 FASLG FBLN2 FBXO28 FBXO38 FBXW8 FCHO2 FER FGF1 FGFBP1 FGGY FIS1 FMN2 FNDC3B FNIP1 FOSB FOXI2 FOXJ3 FRG2B FRMD4A FSTL4 FYB1 FZD7 GABBR2 GADL1 GALM GALNT13 GALNT15 GAP43 GAS1 GCFC2 GDAP1 GFPT1 GFRA1 GHRHR GJA5 GJB5 GLI3 GLIPR2 GLIS3 GLYATL3 GM2A GMDS GMNC GNA12 GNPDA1 GOLGA4 GPAM GPBP1 GPR137B GPR149 GPR150 GPR156 GPRC5D GRAMD1B GRB10 GRHL2 GRHL3 GRIA1 GRIA2 GRIK2 GRIK4 GRIN3A GRIP1 GSK3B GSTM3 GTF2H5 H6PD HADHA HAVCR1 HDAC2 HEBP1 HES1 HHEX HIKESHI HIP1 HIVEP3 HMCN1 HMGB1 HMGCS1 HMGXB3 HNF4G HS1BP3 HS6ST1 HS6ST3 HSD17B7 HSD3B1 HSF2 HTR2A HTRA4 HYDIN IDO2 IER5 IFI44L IFT54 IGFBP3 IGFN1 IGSF11 IGSF21 IL1R1 IL21 IMPG1 INPP4A IPO8 IQGAP2 IRS2 ITGA1 ITGB5 ITPR2 JADE2 JAZF1 JCAD JMY JPH4 JUN KALRN KAZN KCNA10 KCNAB1 KCNH1 KCNH7 KCNK1 KCNK12 KCNK2 KCNMA1 KDM2B KIDINS220 KIF13A KIT KLF11 KLF4 KLF6 KLHDC8A KPNA5 KRT1 KRT79 L3MBTL3 LAMA2 LAMC1 LAMC2 LCE5A LCLAT1 LDAH LEFTY1 LEKR1 LGR6 LHPP LIFR LIMD1 LMNTD1 LMO7 LNX2 LPGAT1 LPP LRATD2 LRBA LRGUK LRIG1 LRMDA LRRC4C LRRFIP1 LRRN2 LTBP1 LUC7L2 LUZP1 MACROH2A1 MAD1L1 MAIP1 MAML1 MANF MAP3K1 MAP3K13 MAP3K20 MAP3K7 MAP3K8 MAP4 MAP4K4 MAP4K5 MAPK8 MAPKAPK2 MARCHF1 MATN3 MB21D2 MCCC2 MCTP1 MDGA1 MED30 MEF2C MET METTL13 MICAL2 MICU1 MIER3 MIGA1 MKI67 MLIP MME MOXD1 MPHOSPH9 MRPS10 MRPS35 MRTO4 MSH2 MSH6 MSX2 MTBP MTMR2 MTRES1 MTREX MTSS1 MTTP MUC21 MUSK MYB MYL2 MYO10 MYO16 MYOF MYRFL NABP1 NAP1L1 NAV1 NAV2 NCALD NCMAP NDFIP1 NDUFAF6 NDUFS4 NEDD1 NEK1 NEK10 NEK7 NFASC NFYC NHLH2 NIBAN1 NID1 NID2 NLGN1 NME7 NMUR1 NOL10 NOPCHAP1 NOX3 NPAS2 NPAS3 NR3C1 NR5A2 NRG1 NRP1 NRP2 NSMCE2 NSUN5 NUBPL NUDCD3 NUFIP1 NUS1 NVL NYAP2 OCIAD2 OPTC OR2K2 OR4C45 OSBPL3 OTUD7B OXSR1 OXTR P2RY1 PABPN1 PADI4 PALM2AKAP2 PAM PAPPA PAPSS1 PAQR8 PARD3B PARG PCDHA13 PCOLCE2 PDE10A PDE4B PDE4D PDZD2 PERP PEX14 PFKP PGBD2 PGM2L1 PHACTR2 PHC2 PHLDB2 PIM1 PIP4K2A PLA2G5 PLB1 PLCXD2 PLCXD3 PLEKHA5 PLEKHA6 PLEKHG1 PLEKHG6 PLEKHH2 PLPPR1 PLS1 POLR3B PPARD PPARG PPARGC1A PPFIBP1 PPIF PPP1R12B PPP1R15B PPP1R2B PPP3R1 PRB2 PRDM11 PRDM4 PRELID2 PRICKLE2 PRKAR1B PRKCE PRKG1 PRKG2 PRKN PRLR PROS1 PRR23B PTPN4 PTPRC PTPRE PTPRJ PTPRQ PUM2 PXDN PXYLP1 PYCR2 PYROXD2 RAB11FIP1 RAD18 RAD50 RAI14 RAPGEF2 RAPGEF6 RASA4B RASGEF1B RASGRF2 RBBP5 RBKS RBM15 RBM33 RBM48 RBMS1 RBMS3 RBP2 RBPJ REG4 RELL1 RERE RETREG1 RFC3 RFPL4B RFX4 RGPD8 RGS7BP RIMS1 RIMS2 RIPOR2 RMDN2 RNF13 RNF220 RNFT2 ROPN1L RPAP3 RPL22L1 RPS14 RPS3A RPTN RRM2B RSRC1 RTKN2 RTN4 RTP2 RUNX1T1 RUNX2 RWDD1 RWDD3 RYK S100A7 SAMD12 SAMD4A SC5D SCHIP1 SCN11A SERBP1 SERPINI1 SESN1 SETD2 SFTPD SGMS1 SH2D5 SH3BP4 SH3D19 SH3RF1 SHCBP1L SHOC1 SHOX2 SIK3 SLC15A1 SLC16A4 SLC17A5 SLC1A2 SLC1A3 SLC1A4 SLC22A15 SLC25A28 SLC25A51 SLC28A3 SLC35B4 SLC38A9 SLC41A2 SLC45A4 SLC4A7 SLCO1B1 SLIT3 SMARCC1 SMCP SMIM31 SMKR1 SMYD3 SND1 SNX13 SNX25 SNX7 SNX9 SORCS1 SORCS2 SORCS3 SPATA17 SPDL1 SPDYA SPINK14 SPINK9 SPOCK1 SPRY2 SPSB4 SRBD1 SRD5A2 SRGAP2B SRPK2 SRRM1 SSR3 STEAP1B STK17A STK3 STPG4 STRADB SUB1 SUCO SUSD1 SV2C SVIL SVOP SWI5 SYN2 SYNE1 SYNPO SYPL1 SYT14 SYTL2 SZT2 TAB2 TACC2 TACR1 TAF11 TAF1B TANK TATDN1 TBC1D1 TBCA TCHH TENM2 TENT5C TES TET1 TET3 TEX44 TF THADA THEM4 THRB THSD7B THUMPD2 TIMD4 TLCD4 TMC1 TMEFF2 TMEM108 TMEM130 TMEM154 TMEM158 TMEM178B TMEM214 TMEM237 TMEM63B TNFRSF11B TNFSF15 TNFSF18 TNFSF4 TNIP1 TNNI1 TNR TNS3 TOPBP1 TP53BP2 TP63 TPRG1 TRAF3IP3 TRAPPC9 TRERF1 TRIM33 TRIM36 TRIO TSTD2 TTC7A TTL TULP4 TXNDC12 TXNRD1 U2SURP UBAC2 UBE2D2 UBE2E1 UBE2H UBE3D UBR5 ULK4 UNC5B UNC5C UNC5CL UPK3BL2 USP45 UTP25 UTRN UVRAG VEGFA VGLL4 VPS13B WDR1 WDR27 WDR64 WDR70 WLS WNT7A XCL1 XIRP1 XPA XXYLT1 ZBED2 ZBTB2 ZBTB20 ZBTB44 ZDHHC3 ZEB1 ZFAND3 ZFPM2 ZFYVE9 ZMAT4 ZMIZ1 ZMYND12 ZNF248 ZNF385B ZNF518A ZNF608 ZNRF2 ZP4

Column: 41467_2025_63687_MOESM9_ESM.xlsx-Sheet_1-Unnamed_12
Genes (9): ALDH16A1 DERA RPL11 RPL18A RPL4 RPL7 RPS17 RPS3 TXN

Column: 41467_2025_63687_MOESM11_ESM.pdf-3-ABCA4; 41467_2025_63687_MOESM11_ESM.pdf-28-ABCA4
Genes (6): ABTB2 ADAMTS15 ALDH16A1 ARHGAP29 ASAP2 ATF3

Column: 41467_2025_63687_MOESM11_ESM.pdf-3-BAZ2B; 41467_2025_63687_MOESM11_ESM.pdf-28-BAZ2B
Genes (6): CCNA1 CD44 DNAJB4 EDN1 EGR1 ENC1

Column: 41467_2025_63687_MOESM11_ESM.pdf-3-EPAS1; 41467_2025_63687_MOESM11_ESM.pdf-28-EPAS1
Genes (6): FGF1 FNIP1 FOSB HES1 IRS2 JUN

Column: 41467_2025_63687_MOESM11_ESM.pdf-3-MYO10; 41467_2025_63687_MOESM11_ESM.pdf-28-MYO10
Genes (6): NAV2 PHLDB2 PIM1 PLEKHH2 RAI14 RGPD8

Column: 41467_2025_63687_MOESM11_ESM.pdf-3-SC5D; 41467_2025_63687_MOESM11_ESM.pdf-28-SC5D
Genes (6): SYT14 TMEM158 UNC5B WNT7A ZBED2 ZMIZ1
